Paper: PMC7378413
Source: Rummagene, which extracts columns of genes from supplementary tables. Genes are given as human symbols even where the study used another organism, and not in the table's order.

Column: JDI-11-856-s001.xlsx-Table_S3-Unnamed_6
Caption: without diabetes (fasting plasma glucose 3.9–6.1 mmol/L). More detailed information was provided in Table **S1**  Table S1 | Clinical information on sperm donors. Table S2 | Differentially methylated regions were significantly differentially methylated between type 2 diabetes mellitus patients and controls (methylation difference ≥10%, Q < 0.01, pval_perm_1000 ≤ 0.01). Table S3 | Differentially methylated genes associated with promoters were significantly differentially methylated between type 2 diabetes mellitus patients and controls (methylation difference ≥10%, Q < 0.01, pval_perm_1000 ≤ 0.01). Table S4 | Differentially methylated genes associated with exons were significantly differentially methylated between type 2 diabetes mellitus patients and controls (methylation difference ≥10%, Q < 0.01, pval_perm_1000 ≤ 0.01). Table S5 | Differentially methylated genes associated with introns were significantly differentially methylated between type 2 diabetes mellitus patients and controls (methylation difference ≥10%, Q < 0.001, pval_perm_1000 ≤ 0.01). Table S6 | Gene Ontology analysis of differentially methylated genes. Table S7 | Kyoto Encyclopedia of Genes and Genomes pathway analysis of differentially methylated genes  Click here for additional data file
Genes (53): AKR7L, BLZF1, BRK1, BSND, CACNB4, CDCP1, CELA3B, CFAP91, CHIT1, CHST13, CRISP1, DPPA2, EPHX4, EXOG, FAAH, FIP1L1, FMO1, GASK1A, GATA2, GSTCD, HAAO, HEATR5B, ICE1, IMPDH1, KIAA0319, LCE1F, LCT, LEKR1, LMBRD1, MAML1, MAPK9, MBLAC1, MCF2L2, MCL1, MEF2D, MTFR2, MUC3A, MYO1B, NBPF10, NMNAT3, PAPSS1, PDCL2, PFDN1, PLSCR1, RBMS1, RTN4, SLC16A10, SLC9A9, SRGAP2, STARD7, TLR3, TMEM154, UBE2E3

Column: JDI-11-856-s001.xlsx-Table_S3-Unnamed_13
Genes (65): ALOX15, AOC2, ARHGAP8, ATP5MJ, BBS1, CIDEA, CNOT12, DGKZ, DIPK1C, DRC3, ENKD1, ENTPD2, FZR1, G6PC3, GALNS, GTSE1, HDHD5, HM13, HNF1B, IRF7, KICS2, KLHDC4, LGALS2, LSM12, MESP1, MPO, MROH6, MSI1, MT1F, NHERF1, NRARP, NUDT13, OR2AG1, OR52B6, OR5M1, OR8B8, P4HA3, PEX26, PLAAT3, POLA2, PPP1R13B, PRCP, PRKAR1A, PRR5-ARHGAP8, RAB26, RPUSD2, SEH1L, SERPINA9, SMARCD1, SNRNP25, SPATA7, SVEP1, TAS2R43, TBC1D22A, TCN2, TMED1, TMEM64, TOX3, USP17L4, USP5, VAV1, WDR73, ZKSCAN2, ZNF70, ZNF845

Column: JDI-11-856-s001.xlsx-Table_S4-Unnamed_6
Genes (88): ACVR2A, ADAM29, ADAMTS16, ALK, ANKRD17, ANTXR1, ARSJ, ATP6V1B1, BAZ2B, BBS12, BCLAF1, CABS1, CACNB4, CANX, CARD6, CASP10, CCDC192, CCDC28B, CLK4, CREB1, CYP27C1, DCTN1, DNAH12, DNALI1, ELK4, ESRRG, EYA3, FAM114A1, FAM194C, FHIP1A, GHR, HAPLN1, IFIH1, INTS7, KLHL24, KLHL8, LANCL1, LCT, LRRC2, LRRC8D, LY75, LY75-CD302, MACF1, MANBA, MAPK10, MGAT5, MIB2, MOBP, MROH2B, NBPF20, NPL, NPR3, NR3C1, OSBPL6, OTUD7B, PATJ, PCDH18, PPAT, PREB, QPCT, RBPJ, RGS8, RIMKLA, RIPK1, SDAD1, SEC62, SENP5, SETD7, SLC35D1, SLC36A2, SLC4A7, SLCO2A1, SOAT1, STIL, STXBP3, SYNE1, TLCD4-RWDD3, TMCO1, TMEM61, TRA2B, TRANK1, TRAT1, TULP1, USH2A, VPS8, WDR33, XYLB, ZBTB20

Column: JDI-11-856-s001.xlsx-Table_S4-Unnamed_13
Genes (106): AASS, ADCY6, ANO3, AQP4, ARHGAP18, ATP10A, AZIN1, BCLAF1, C11orf58, C12orf42, C15orf61, C16orf86, CALCOCO1, CCDC81, CD177, CDCA3, CDHR5, CLDN34, CNPY4, CYP3A43, DCAF5, DCHS1, DENND5B, DEPP1, DIS3L, DLC1, DOK6, DPP3, EIF5, EP300, ERV3-1-ZNF117, ESCO1, FAM107B, FBXO25, FBXW4, FMN1, GALK1, GPHN, HIC2, HSPBP1, HYDIN, ILF3, ITGA11, KCNA6, LAMB4, LBP, LINGO2, LTA4H, MACC1, MAN2B1, MEIOSIN, MPRIP, MRC1, MTMR4, MUC16, MX1, MYORG, NFIB, NMB, NRCAM, OPCML, OR52B6, OR6S1, PAFAH1B2, PDE4C, PECAM1, PEX1, PIAS2, PIGO, PPP2R2A, PRKCG, PRKG1, PTCH1, RAB27B, RAB37, ROM1, SETD1B, SETX, SLC10A1, SPMIP1, SSRP1, STAM, SYNE1, TASP1, TIAM2, TMEM8B, TPP2, TPT1, TRIM56, TRMT9B, TRPA1, TUG1, TULP1, TUNAR, TWNK, UBXN1, USP22, VDAC2, WDR76, ZBP1, ZNF117, ZNF286A, ZNF430, ZNF689, ZNF705A, ZNF83

Column: JDI-11-856-s001.xlsx-Table_S5-Unnamed_6
Genes (839): AASS, ABCA12, ABCB1, ABCB11, ABCG8, ABHD18, ABI3BP, ACADL, ACAP2, ACOT12, ACTR8, ADAM17, ADAMTS12, ADAMTS16, ADAMTS19, ADAMTS2, ADAMTS3, ADCY2, ADGB, ADGRB3, ADGRG6, ADGRL3, ADGRV1, AFAP1, AFF1, AFG2A, AGAP1, AGER, AGMO, AK9, AKAP7, AKIRIN2, AKR1B10, ALCAM, ALK, ALLC, ALPL, AMACR, AMPH, ANK2, ANKAR, ANKH, ANKRD17, ANKRD31, ANKRD36C, ANKRD44, ANKRD45, ANKRD7, ANKS1A, ANO10, ANTXR1, AOX1, AP3B1, APBB2, APC, ARFGEF3, ARHGAP10, ARHGAP15, ARHGAP24, ARHGAP26, ARHGAP31, ARL15, ARPP21, ARSB, ARTN, ASCC3, ASXL2, ATP10B, ATP13A4, ATP6V1B1, ATR, ATXN1, AUTS2, AXDND1, B3GAT2, BCAR3, BCKDHB, BCL9, BIN1, BMP8A, BPGM, BRAF, BRINP3, BST1, BTBD9, BTNL2, C1QTNF7, C1orf116, C2orf81, C5orf46, C6, C9, CACNA1D, CACNA1E, CACNA2D1, CACNA2D2, CACNA2D3, CADM2, CADPS, CADPS2, CALCR, CALHM4, CAMK4, CAMTA1, CAPN13, CAPN2, CAPSL, CARD6, CASP10, CASQ2, CASZ1, CBLB, CCDC146, CCDC167, CCDC181, CCDC192, CCDC28B, CCDC80, CCDC88A, CCL28, CCNI2, CCNYL1, CCSER1, CD53, CDCA7L, CDH12, CDH18, CDHR3, CDK14, CDKAL1, CDS1, CEP70, CGGBP1, CHCHD3, CHD5, CHL1, CHN1, CHRM2, CHRM3, CHST12, CIROZ, CLK4, CLSTN2, CMSS1, CMTM7, CMYA5, CNPY3, CNPY3-GNMT, CNPY4, CNTN3, CNTN4, CNTN6, CNTNAP2, CNTNAP5, COG5, COL19A1, COL21A1, COL24A1, COL25A1, COL26A1, COL4A4, COL6A3, COL8A1, COPA, CP, CPEB2, CPNE4, CRACD, CRB1, CREB3L2, CREB5, CREBRF, CRPPA, CRYGN, CSF3R, CSMD2, CTNNA2, CTNND2, CWC27, CXCL13, CYP3A43, CYP4V2, DAB1, DARS1, DCDC2, DCDC2C, DCTN1, DCUN1D1, DDX43, DGKB, DGKI, DIS3L2, DKK2, DMAP1, DMGDH, DMXL1, DNAH11, DNAH12, DNAH5, DNAH8, DNAJB6, DNAJC10, DNAJC13, DOCK2, DPP10, DPP6, DPY19L1, DPYD, DPYSL3, DPYSL5, DRC8, DSE, DST, DTNBP1, DYNC1I1, EDIL3, EFCAB14, EFHC1, EHBP1, EIF4E, EIF4G3, EIPR1, EMC1, ENPEP, ENPP6, EPB41L4A, EPHA3, EPHA6, EPHA7, EPHB1, EPHB2, ERAP2, ERBB4, ERC2, ESR1, ESRRG, ETV1, EVA1A, EVI5, EXOC4, EXOC6B, EYS, F13A1, FABP7, FAM114A1, FAM114A2, FAM13A, FAM169A, FAM178B, FAM194C, FAM228B, FANCL, FARS2, FAT2, FBXL13, FBXL17, FBXL7, FBXO9, FGF10, FGF12, FILIP1, FILIP1L, FNDC7, FNIP2, FOXJ3, FOXO3, FOXP1, FOXP2, FPGT-TNNI3K, FREM3, FRMD4B, FRS3, FSHR, FSTL4, FSTL5, FYB1, GABRB1, GABRG1, GABRR2, GADL1, GALNT10, GALNT13, GALNT17, GALNT2, GALNT7, GALNTL6, GAP43, GBX1, GCLC, GIPC2, GNG12, GOLPH3, GPATCH11, GPATCH2, GPM6A, GPR160, GPR39, GRB10, GRHL1, GRIA1, GRID2, GRIK3, GRM7, GSAP, GSDME, GSTA5, GULP1, GYPE, HAPLN1, HBP1, HCN1, HDAC9, HDLBP, HEATR5B, HERC3, HERPUD2, HHAT, HHIP, HIBADH, HIP1, HIVEP1, HIVEP3, HMCN1, HNRNPLL, HPSE, HSD17B11, HSD17B4, HSF2, HSPBAP1, HYCC2, IDH1, IFIH1, IFT56, IGFBP7, IGSF11, IL17F, IL18R1, IL22RA2, IL23R, IL33R, IL6R, ILDR1, ILRUN, IMMP2L, IMPDH1, IMPG2, INHBA, INPP4B, INTS12, INTS7, IPCEF1, IQCJ-SCHIP1, IRS1, ITGA9, ITGB6, ITGB8, ITSN2, JAKMIP1, JAZF1, KALRN, KCNAB1, KCNAB2, KCND2, KCNG3, KCNH1, KCNH7, KCNIP4, KCNQ5, KCNT2, KCTD16, KCTD8, KDM3A, KHDC4, KHDRBS2, KIF13A, KIF15, KIF1B, KIF26B, KLHL2, KLHL32, KLHL7, KLHL8, KMT2C, KPNA5, LAMA2, LAMB4, LAMC1, LAP3, LARP1B, LARS2, LCLAT1, LCT, LDB2, LGSN, LHFPL2, LHX8, LIMCH1, LIMS2, LMTK2, LNX1, LPIN1, LPP, LRBA, LRP1B, LRP2, LRRC2, LRRC31, LRRC7, LRRN2, LRRTM4, LSAMP, LTBP1, LY75, LY75-CD302, LY86, LY9, LYPD1, MACF1, MAGI1, MAGI3, MAN2A1, MAP4K3, MAPK10, MARCHF1, MARCHF3, MARCO, MAST4, MBOAT1, MCC, MCFD2, MCHR2, MCTP1, MCUB, MDGA1, MECOM, MEF2C, MEGF10, MEGF6, MEOX2, METAP1, METAP1D, METTL21A, MIB2, MIGA1, MINDY4, MITF, MKLN1, MLIP, MMD2, MOGAT1, MORC1, MPV17, MROH2B, MROH9, MSL2, MTCL3, MUC22, MUC3A, MUCL3, MYO3B, MYOZ3, MYT1L, NAALADL2, NAB1, NAV1, NBAS, NBPF10, NBPF20, NBPF8, NBPF9, NCK2, NCOA7, NDST4, NEGR1, NEK1, NEK10, NEK11, NFE2L3, NFKBIZ, NKAIN2, NLGN1, NLN, NME7, NME8, NMNAT1, NMNAT2, NMUR2, NOM1, NOTCH2NLA, NPAS2, NPFFR2, NPL, NPNT, NR2C2, NR3C1, NR5A2, NRCAM, NRF1, NRG2, NRP2, NRXN1, NSG2, NSL1, NTNG1, NXPE3, NYAP2, OBSCN, OGFRL1, OLFM3, OPRM1, ORC3, OSBPL10, OSBPL3, OSBPL6, OSMR, OXCT1, PACRG, PALLD, PAM, PAPPA2, PARD3B, PARP1, PATJ, PAX8, PBXIP1, PCDH7, PCLO, PCOLCE2, PCSK9, PDE10A, PDE1C, PDE4D, PDE7B, PDLIM3, PDLIM7, PDZD2, PEX1, PHACTR1, PHACTR2, PHF14, PHIP, PHLDB2, PHOSPHO2-KLHL23, PIGF, PIK3R1, PKHD1, PKIB, PKN2, PLB1, PLCH1, PLCL2, PLCXD3, PLD1, PLD5, PLEKHA6, PLEKHA8, PLEKHH2, PLG, PLPP3, PLSCR5, POLQ, POLR1A, POLR2B, POU6F2, PP2D1, PPARGC1A, PPAT, PPP1R12B, PPP1R14C, PPP1R7, PPP2R2B, PRDM6, PREB, PRIM2, PRKACB, PRKCE, PRKN, PRR16, PRSS38, PSORS1C1, PTCD2, PTGER3, PTN, PTPN12, PTPN4, PTPRC, PTPRG, PTPRN2, QPCT, QTMAN, RAB11FIP5, RAB3C, RABGEF1, RAD18, RAD54L, RANBP3L, RANBP9, RAPGEF6, RARB, RASAL2, RASGRP3, RBM33, RBMS3, RBP7, RCC2, RELL1, RELN, RERE, RGL1, RGS12, RGS8, RGSL1, RHEX, RIMS1, RIPK1, RIPOR2, RNF115, RNF13, RNF130, RNF150, RNF19B, RNGTT, RNPEP, ROBO1, ROBO2, ROR1, ROS1, RPA3, RPS6KC1, RPUSD3, RTN4, RTN4IP1, RUBCN, RWDD3, RXRG, RYBP, RYK, SAMD5, SASH1, SCAF8, SCAND3, SCHIP1, SCIN, SCLT1, SCN10A, SCN1A, SCN9A, SCTR, SDAD1, SDCCAG8, SDK1, SEC62, SEL1L3, SELENOI, SEM1, SEMA3A, SEMA3E, SEMA4A, SEMA5A, SENP5, SERPINE2, SETD7, SGPP2, SH3PXD2B, SH3RF2, SHROOM3, SIL1, SKIL, SLC10A7, SLC17A5, SLC22A23, SLC25A13, SLC27A6, SLC35F1, SLC35F3, SLC36A2, SLC4A7, SLC7A14, SLC8A1, SLC9C1, SLCO2A1, SLIT3, SMAD5, SMAP1, SMIM1, SNAP91, SNX2, SNX24, SNX25, SNX3, SOAT1, SORBS2, SOS1, SP4, SPAG16, SPATA16, SPATA9, SPEF2, SPMIP1, SPOCK1, SPOCK3, SPON2, ST6GAL1, ST6GAL2, ST6GALNAC3, ST8SIA4, STEAP1B, STIL, STK10, STK31, STK32A, STK32B, STMND1, STON1, STON1-GTF2A1L, STPG2, STX7, STXBP3, STXBP5L, SUGCT, SUMO1, SUPT3H, SV2C, SYN2, SYNE1, SYNPO2, SYT14, SYT2, TACR1, TACR3, TAFA1, TAFA4, TANC1, TAX1BP1, TBC1D1, TBC1D5, TBC1D9, TBCA, TBL1XR1, TDRD5, TENM2, TENM3, TESK2, TET2, TFRC, THEMIS, THRB, THSD7B, TIAM2, TIMD4, TINAG, TLCD4-RWDD3, TMCO1, TMEM108, TMEM163, TMEM196, TMEM40, TMEM45A, TMEM61, TNFAIP8, TNFRSF8, TNIP3, TNNI3K, TNR, TOPAZ1, TP53I3, TP63, TPD52L1, TPK1, TRA2B, TRANK1, TRAPPC3L, TRAT1, TRDN, TRIM24, TRIM61, TRIM67, TRIM71, TRMT10C, TRPM8, TSC22D4, TSEN15, TSGA10, TSPAN12, TTC21B, TTC27, TTC34, TTC7A, TTK, TTN, TUFT1, TULP1, TYW5, UBA6, UBD, UBE2D3, UBE2K, UBR3, UCHL5, UGT2A3, UGT2B7, UMAD1, UNC5A, UNC5C, USH2A, USP13, USP33, USP40, UTRN, VANGL2, VAX2, VEPH1, VNN1, VPS8, VSNL1, VWC2, VWC2L, WDR33, WDR64, WLS, WNT7A, XIRP2, XRCC4, XYLB, YAE1, ZBTB20, ZBTB35, ZBTB38, ZDHHC14, ZFYVE9, ZNF138, ZNF394, ZNF608, ZNF654, ZNF670, ZNF804B, ZNRF2, ZSCAN25, ZSWIM6

Column: JDI-11-856-s001.xlsx-Table_S5-Unnamed_13
Genes (838): ABCC4, ABLIM1, ACSM2B, ACTR5, ADAMTS17, ADAMTSL1, ADAMTSL3, ADCY6, ADCY8, ADD3, ADK, ADRA1A, AEBP2, AGBL1, AHCY, AKAP6, AKR1E2, ALDH3B2, ALKBH3, AMN, AMN1, ANGPT1, ANGPT2, ANK3, ANKFN1, ANKLE2, ANKRD30B, ANKS1B, ANO2, ANO3, AOPEP, APBA1, APLP2, APOL5, APPL2, AQP4, AREL1, ARHGAP19, ARHGAP20, ARHGAP39, ARHGAP44, ARHGEF18, ARID5B, ARK2C, ARL17A, ART5, ASAH2B, ASAP1, ASCC1, ASIC2, ASPH, ASTN2, ASXL1, ATN1, ATP10A, ATP2C2, ATP6V1E1, ATP7B, ATP8A2, ATP8B1, ATXN10, AXIN1, AZIN1, BAG4, BANP, BARX2, BCAS3, BCL2, BCL7C, BICDL1, BLVRB, BMAL1, BMPR1A, BNC2, BRIP1, BTBD7, BTRC, C12orf56, C16orf86, C20orf203, C2CD3, C3, C8orf34, C8orf76, C9orf72, CA10, CA5A, CABCOCO1, CACNB2, CACUL1, CALCOCO1, CALM3, CAMK1D, CAMKK2, CAMSAP1, CAPRIN1, CAPS2, CCDC169, CCDC169-SOHLH2, CCDC171, CCDC172, CCDC178, CCDC62, CCDC7, CCDC73, CCDC81, CCDC85C, CCDC91, CD177, CD226, CD300A, CD300E, CD44, CD72, CDCA3, CDH13, CDH17, CDH2, CDH23, CDH7, CDH8, CELF2, CELF5, CEMIP, CENPP, CEP128, CEP152, CEP83, CERS4, CES4A, CFAP77, CFDP1, CHD6, CHD7, CHD9, CHODL, CHRNA7, CHRNB4, CHST11, CHURC1, CHURC1-FNTB, CIAO2A, CLEC2D, CLMP, CLTCL1, CLVS1, CMAS, CNBD1, CNDP1, CNGB3, CNMD, CNTN5, CNTNAP4, CNTRL, COL13A1, COL4A1, CORO2B, COX11, CPQ, CRKL, CRTAC1, CRYL1, CSMD1, CSMD3, CSTPP1, CTIF, CTNNA3, CTNNBL1, CXCR5, CYTH1, CYYR1, DACH1, DAPK1, DBX2, DCC, DCDC1, DCHS1, DCLK1, DEFB1, DENND1A, DENND5B, DERA, DEUP1, DGAT1, DGKB, DGKH, DHX37, DIAPH3, DIS3L, DKK3, DLC1, DLG2, DLG5, DLGAP1, DLGAP2, DMXL2, DNAH9, DNAI2, DNAJC3, DNMT3L, DOCK5, DOCK8, DOK5, DOK6, DPF3, DPY19L3, DSC2, DSCAM, DTNA, DUOX1, DYM, DYNC2H1, EBF2, EBF3, EEF1AKMT1, EHD4, EIF2AK4, EML1, EML5, ENO2, ENOX1, ENPP2, ENTPD6, ENTREP2, EP300, EPB41L3, ERG, ERICH6B, ERO1A, ESCO1, ESCO2, EVA1C, EXOC6, EXT1, EYA2, F2, FADS3, FAM107B, FAM110B, FAM135B, FAM171A1, FAM86B1, FAR2, FBN1, FBP2, FBXO25, FBXO3, FBXO32, FBXO47, FGD3, FGF9, FHOD3, FLVCR2, FOXN3, FRMD3, FRMD4A, FRMD6, FSIP1, FTO, FUT8, GABBR2, GALK1, GALNT18, GALNT9, GAS6, GBF1, GCOM1, GDF3, GFRA2, GNAQ, GOLM1, GPATCH1, GPC5, GPC6, GPCPD1, GPHN, GPR158, GRAMD1B, GRB2, GREB1L, GRIA4, GRID1, GRIK1, GRIN2A, GRIN2B, GRIP1, GRK5, GRM5, GSG1L, GTF2E2, HABP4, HAPSTR1, HEATR4, HIF1A, HLF, HMGA2, HNF4G, HNRNPUL1, HOGA1, HOXB6, HS3ST2, HSPBP1, HYDIN, IDO2, IL2RB, ILF3, INPP5F, INTS8, IPMK, IQCK, IQCN, IREB2, IRF8, ITGA11, ITGBL1, ITPR2, ITPRIP, ITSN1, JAM2, JCAD, JMJD1C, KAT6B, KCNB1, KCNB2, KCNG2, KCNH5, KCNJ15, KCNJ6, KCNK6, KCNQ1, KDSR, KHDRBS3, KIAA0753, KIAA1217, KIAA1549L, KIF24, KIRREL3, KRT72, KRT77, KSR1, KTN1, KXD1, L3MBTL2, LARGE1, LBP, LHX2, LIG1, LIN52, LIN7A, LINGO2, LIPK, LMF1, LMNTD1, LNX2, LOXL1, LRMDA, LRRC20, LRRC28, LRRC37A2, LRRC4C, LRRC74A, LTA4H, LUZP2, LYN, LYPLA1, LZTS2, MACROD2, MALRD1, MAMDC2, MAML2, MAN2B1, MAP3K14, MAP3K7CL, MAPRE2, MATK, MBNL2, MBP, MCPH1, MDGA2, ME3, MEGF11, MEIS2, MGAT4C, MGAT5B, MGME1, MGMT, MGST1, MICU1, MIPOL1, MLH3, MLKL, MLXIP, MNAT1, MORC2, MPP7, MPPED2, MRC1, MRTFA, MRTFB, MSI1, MTDH, MTHFS, MTMR2, MTMR4, MTMR7, MTSS1, MTUS1, MUC16, MX1, MYBL2, MYH10, MYH14, MYO16, MYO18B, MYO5B, MYO7A, MYO9A, MYOF, MYZAP, N4BP2L2, NALCN, NALF1, NAV3, NBEA, NCALD, NCAM1, NCAM2, NCOA3, NEBL, NECAB1, NEDD1, NEDD4L, NELL1, NELL2, NEO1, NETO1, NF1, NINJ2, NKAIN3, NLGN4X, NLRC5, NMB, NOL4, NOX5, NPAS3, NPIPB11, NPTXR, NR1H4, NRBF2, NRG1, NRG3, NRG4, NRGN, NRIP1, NRP1, NRXN3, NSMCE2, NTM, NTN1, NTNG2, NTRK3, NUBPL, NXN, OAS3, OOSP1, OPCML, OTOA, OTOGL, OTUD7A, PAFAH1B2, PAG1, PAH, PAK5, PAMR1, PAPPA, PAPSS2, PAQR5, PARD6G, PARP11, PC, PCDH15, PCDH9, PCNT, PCSK6, PDE1B, PDE4C, PDZRN4, PEPD, PES1, PGAP4, PHF11, PHLPP1, PIEZO2, PIGO, PIGS, PIK3C2G, PIK3C3, PIPOX, PIWIL3, PKNOX1, PKNOX2, PLCB1, PLEKHA5, PLEKHA7, PLPP4, PLPPR1, PLXDC1, PLXDC2, PMEPA1, PNOC, POC1B, POLR3K, POTEA, POU2F3, PPFIA1, PPFIA2, PPFIBP2, PPHLN1, PPM1H, PPP2R2A, PPP2R5E, PPP3CC, PPP6R3, PREX2, PRH1, PRH1-TAS2R14, PRKAR1A, PRKCA, PRKCG, PRKCH, PRKD1, PRKG1, PROX2, PRR5, PRR5L, PRRX2, PRTFDC1, PRTN3, PRUNE2, PSD3, PSG2, PSMD9, PSPC1, PTCH1, PTPN21, PTPRD, PTPRJ, PTPRM, PTPRR, PTPRT, PXDNL, QSER1, RAB27B, RABAC1, RABEP1, RAD51B, RALGDS, RALY, RAP1GAP2, RAPGEF1, RASA3, RASAL1, RASGEF1A, RASGRF1, RASSF4, RB1, RBCK1, RBFOX1, RBFOX3, RBM19, RBMS2, RDH5, RECK, REXO5, RFLNA, RFX7, RGS3, RGS6, RHOJ, RIMS2, RIN3, RIPOR3, RNF152, RNF6, ROCK1, RORA, RORB, RPH3A, RPL3, RPS6KB1, RPTOR, RSPRY1, RSU1, RTN1, RUNDC3A, RUNX1, RUNX1T1, RXFP2, RYR3, SALL4, SAMD8, SAXO1, SBF2, SCAI, SCAMP5, SCAPER, SCARA5, SCARB1, SCG5, SCN8A, SCUBE2, SEC14L5, SEC16A, SEC61A2, SEMA6D, SERGEF, SERPINA6, SERPINB8, SETDB2-PHF11, SETX, SEZ6L, SGCZ, SGSM3, SH3GL2, SHB, SHISA6, SHTN1, SIAE, SIK2, SIM2, SIRAL1, SIRPD, SKAP1, SKOR2, SLC10A1, SLC12A5, SLC14A2, SLC17A8, SLC23A2, SLC24A2, SLC24A3, SLC24A5, SLC25A15, SLC25A37, SLC35F4, SLC35G1, SLC38A12, SLC39A11, SLC5A1, SLCO1B3, SLCO3A1, SLCO4A1, SLITRK6, SMAD6, SMAD7, SMCO4, SMOC1, SNAP25, SNAPC4, SNPH, SNTB1, SNTG1, SNX29, SNX31, SORCS1, SORCS3, SORD, SOX5, SOX6, SPAG11B, SPATA13, SPATA6L, SPATS2, SPECC1, SPECC1L, SPIRE1, SPNS3, SPPL3, SPTSSA, SQOR, SSH2, SSRP1, ST18, ST20-MTHFS, STAM, STAMBPL1, STARD13, STK33, STOX1, STX8, SULF1, SUSD1, SYN3, SYNE2, SYNJ2BP, SYNJ2BP-COX16, SYNM, SYT1, SYT17, TAFA2, TAFA5, TANGO2, TANGO6, TASP1, TBC1D13, TC2N, TCF4, TDRD3, TDRD7, TDRD9, TDRP, TEAD1, TECPR2, TECTA, TEK, TENM4, TET1, TEX36, TFAP4, TGM3, THAP12, THOC1, TIAL1, TIMM23B, TLE1, TLE4, TLN2, TMC2, TMED3, TMEM117, TMEM132B, TMEM132C, TMEM132D, TMEM218, TMEM230, TMEM266, TMEM72, TMEM8B, TMEM91, TMOD1, TMPRSS12, TMPRSS15, TMPRSS4, TMTC2, TMX4, TNKS, TNKS2, TNRC6C, TOM1L1, TOM1L2, TOP1MT, TOX2, TP53BP1, TPM4, TPP2, TPT1, TPTEP2-CSNK1E, TRAPPC2L, TREH, TRIB3, TRIM44, TRMT9B, TRPC5, TRPM7, TRPS1, TSC22D1, TSHR, TSHZ2, TSPAN4, TTC39C, TTC8, TTYH2, TUSC3, TVP23A, TWNK, TYR, UBAP1, UBASH3B, UBTD1, UBXN1, UGGT2, UHRF2, UNC13C, UNC5D, UQCRFS1, USB1, USP22, UVRAG, VAC14, VAX1, VDAC2, VPS13B, VPS26A, VPS35L, VPS39, VTI1A, VWA8, VWF, WASHC2C, WASHC5, WDFY4, WDR37, WDR7, WDR72, WDR76, WRN, WWOX, XKR4, XPA, YAP1, ZBTB16, ZBTB4, ZBTB46, ZBTB7C, ZDHHC13, ZEB1, ZFHX3, ZFPM2, ZHX1-C8orf76, ZMAT4, ZMYND8, ZNF136, ZNF14, ZNF286A, ZNF365, ZNF407, ZNF420, ZNF423, ZNF430, ZNF516, ZNF521, ZNF532, ZNF569, ZNF606, ZNF664-RFLNA, ZNF714, ZNF83, ZNRF1
